Gene lists read by software from the paper's tables and supplementary files (Rummagene). Names were converted to human gene symbols, whatever the organism studied; row order is not kept.

Genes (1787): A2M, ABAT, ABLIM1, ABTB3, ACOT9, ACTA1, ACTA2, ACTB, ACTC1, ACTG1, ACTG2, ACTN1, ACTN4, ACVR2A, ACVR2B, ADA, ADAM12, ADAM22, ADAMTS1, ADAMTS12, ADAMTS19, ADAMTS6, ADARB2, ADCY2, ADCY8, ADCYAP1R1, ADD2, ADGRA2, ADGRA3, ADGRB3, ADGRG1, ADGRL3, ADGRV1, ADRA1A, AFAP1, AFDN, AFF2, AFF3, AGAP1, AGO1, AGPAT4, AGPAT5, AGTPBP1, AGTR1, AHI1, AIG1, AIM2, AKAP6, AKT1S1, ALDH1A1, ALDH1A2, ALK, ALPL, ALYREF, AMN1, AMOT, AMOTL2, ANGPT1, ANGPTL1, ANK1, ANK2, ANK3, ANKFN1, ANKRD1, ANKS1B, ANO5, ANOS1, ANXA1, ANXA11, ANXA2, ANXA5, ANXA6, AOPEP, AP2M1, AP2S1, AP3B2, APBA1, APBA2, APBB2, APC2, APCDD1, APLP2, APOE, APP, ARFGEF3, ARHGAP10, ARHGAP20, ARHGAP21, ARHGAP28, ARHGAP29, ARHGAP31, ARHGAP32, ARHGAP42, ARHGAP6, ARHGDIA, ARHGEF3, ARHGEF4, ARHGEF40, ARK2C, ARL4C, ARPC1B, ARPC2, ARPC5, ARPP21, ARSJ, ASIC2, ASPN, ASS1, ASTN1, ASTN2, ASXL3, ATCAY, ATL3, ATOX1, ATP1A2, ATP1A3, ATP1B1, ATP1B2, ATP8A1, ATXN3, AXIN2, B2M, B3GAT1, B3GNT9, B4GALT1, BARD1, BARHL1, BARHL2, BARX2, BAZ2B, BCAR1, BCKDHB, BCL7C, BEND7, BEX1, BGN, BHLHE22, BICC1, BICD1, BICDL1, BMP4, BMP5, BMP7, BNC2, BOC, BOP1, BRINP3, BRSK2, BSN, C11orf24, C12orf75, C14orf132, C14orf39, C1GALT1, C1R, C1orf198, C1orf21, C5orf15, C5orf58, C9orf72, CA10, CA2, CACNA1A, CACNA1B, CACNA1E, CACNA2D1, CACNG7, CADM1, CADM2, CADM3, CADPS, CADPS2, CALCB, CALD1, CALR, CALU, CAMK2D, CAMK2N1, CAMKV, CAMTA1, CAPN6, CAPNS1, CAPS2, CASD1, CASK, CASZ1, CATSPERG, CAVIN1, CAVIN3, CAVIN4, CBFA2T3, CBLB, CBLN1, CBLN2, CBX6, CCBE1, CCDC102A, CCDC136, CCDC146, CCDC148, CCDC194, CCDC198, CCDC80, CCDC82, CCDC88C, CCN1, CCN2, CCN4, CCND1, CCSER1, CD164, CD200, CD24, CD248, CD2BP2, CD44, CD47, CD63, CD81, CDC42BPA, CDC42EP5, CDCA7L, CDH10, CDH11, CDH18, CDH2, CDH4, CDH6, CDH7, CDK2AP1, CDK2AP2, CDK4, CDK6, CDK8, CDKN1C, CEBPD, CECR2, CELF3, CELF4, CELF5, CELSR1, CELSR2, CELSR3, CEMIP, CEMIP2, CENPB, CENPF, CENPP, CENPV, CENPX, CEP170, CEP41, CFAP20DC, CFAP43, CFAP69, CFAP91, CFH, CFL1, CHCHD2, CHD3, CHD7, CHGA, CHL1, CHMP1A, CHMP3, CHN1, CHRNA3, CHRNA5, CHRNB4, CHST15, CHST8, CHST9, CHSY1, CHSY3, CIP2A, CITED4, CKAP4, CKB, CLASP2, CLCN4, CLGN, CLIC4, CLMP, CLSTN2, CLTC, CLVS2, CMBL, CMIP, CNIH2, CNKSR3, CNMD, CNN1, CNN2, CNN3, CNR1, CNTFR, CNTN2, CNTN3, CNTNAP2, CNTNAP3B, CNTNAP4, CNTNAP5, COBLL1, COL11A1, COL11A2, COL12A1, COL14A1, COL16A1, COL1A1, COL1A2, COL21A1, COL23A1, COL24A1, COL25A1, COL27A1, COL2A1, COL3A1, COL4A1, COL4A2, COL5A1, COL5A2, COL6A2, COL6A3, COL8A1, COL8A2, COL9A1, COL9A2, COL9A3, COMTD1, COPB2, COPG2, CORO1B, CPE, CPEB3, CPEB4, CPED1, CPLX2, CPNE4, CRABP1, CRABP2, CRACD, CRADD, CRB1, CRB2, CREB3L2, CRIM1, CRMP1, CRTAP, CRYBG3, CSMD2, CSMD3, CSPG4, CSRNP3, CSRP1, CSRP2, CTDSP2, CTHRC1, CTNNA2, CTNNA3, CTNND2, CTSA, CTSC, CUX1, CUX2, CXADR, CXCL12, CXCR4, CXXC4, CYB5R2, CYBA, CYBRD1, CYFIP2, CYP1B1, CYRIA, CYYR1, DAAM1, DAAM2, DAB2, DACH1, DACH2, DACT1, DACT2, DAP, DAPK1, DCC, DCHS2, DCLK1, DCN, DCT, DCX, DDAH1, DDIT4, DDR1, DDR2, DDX60L, DENND1B, DENND2A, DENND5B, DES, DGKB, DIAPH3, DIRAS2, DISP3, DKK1, DLC1, DLK1, DLL1, DLL3, DMD, DMKN, DNAH7, DNAI7, DNER, DNMT3B, DOCK1, DOCK3, DOCK5, DOP1B, DPF1, DPF3, DPP10, DPYD, DPYSL2, DPYSL4, DPYSL5, DRAM2, DRAXIN, DRD2, DSC3, DSE, DSEL, DST, DSTN, DTNA, DTX1, DTX4, DUSP8, DYNC1I1, DYNC2I2, DZIP3, EBF1, EBF2, EBF3, ECE1, EDIL3, EDNRA, EDNRB, EFEMP1, EFEMP2, EFNA5, EFNB2, EFNB3, EGFL7, EGFR, EGR1, EHD2, EHD4, EIF4G1, ELAPOR2, ELAVL2, ELAVL3, ELAVL4, ELFN1, ELK1, ELK3, ELMO1, ELN, ELOVL1, EMILIN1, EML3, EML4, EML5, EMP1, ENDOD1, ENG, ENO1, ENO2, ENOX2, EPB41, EPB41L2, EPB41L4A, EPHA1, EPHA3, EPHA5, EPHA7, EPHB1, EPHB4, EPM2A, EPS8, EPSTI1, ERBB4, ERC2, ERG, ERN1, ERRFI1, ESRRG, ESYT1, ETFB, ETS1, ETS2, EVA1B, EXOC6, EYA1, EYA2, EZR, FAM114A1, FAM117A, FAM117B, FAM135A, FAM163A, FAM167A, FAM169A, FAM184A, FAM219A, FAP, FAR2, FAT1, FAT3, FAT4, FBL, FBLN1, FBLN5, FBN1, FBN2, FBN3, FBXL4, FBXL7, FCGRT, FERMT2, FEZ1, FGD4, FGF12, FGF13, FGF14, FGFR1, FGFR2, FHDC1, FHIP1A, FHL3, FHOD3, FIBIN, FKBP10, FKBP14, FKBP1A, FLI1, FLII, FLNA, FLNB, FLRT2, FMN2, FMNL3, FN1, FNBP1L, FNDC1, FNDC3B, FNDC5, FOS, FOSB, FOXC1, FOXC2, FOXD1, FOXJ1, FOXP1, FOXP4, FREM1, FREM2, FRMD3, FRMD4B, FRMD5, FRMD6, FRY, FRYL, FSD1L, FSIP2, FSTL1, FSTL4, FSTL5, FTH1, FTSJ3, FUT9, FXYD5, FYN, FZD2, FZD3, FZD5, FZD8, GAB2, GABRB2, GABRB3, GADD45B, GALNT10, GALNT14, GALNT3, GALNT8, GAP43, GAS2, GAS6, GASK1B, GBP1, GBX2, GCNT1, GDAP1, GDAP1L1, GDF7, GEMIN7, GFRA1, GFUS, GHR, GJA1, GKAP1, GLCCI1, GLDC, GLI2, GLI3, GLIS3, GLRA2, GLT8D2, GLTP, GLYATL2, GMDS, GNAO1, GNB4, GNG2, GNG4, GOLGA2, GPATCH4, GPC2, GPC3, GPC4, GPC5, GPC6, GPHN, GPM6A, GPM6B, GPR135, GPR137C, GPR176, GPR19, GPRC5B, GPRIN1, GPRIN3, GPX7, GPX8, GREB1, GREB1L, GREM2, GRIA1, GRIA2, GRIA4, GRID2, GRIK1, GRIK2, GRIK3, GRIN2A, GRIN2D, GRIP1, GRK3, GRN, GSAP, GSE1, GSK3B, GSN, GSTP1, GXYLT1, GXYLT2, GYPA, HDAC4, HDLBP, HECTD4, HECW1, HES4, HES5, HES6, HHIP, HID1, HIF1A, HIVEP2, HIVEP3, HLA-DMA, HMCN1, HMGA1, HMGA2, HMGCLL1, HNRNPA1, HNRNPF, HOXA10, HOXA5, HOXA6, HOXA9, HOXB1, HOXB2, HOXB3, HOXB4, HOXB5, HOXB6, HOXB7, HOXB8, HOXB9, HOXC10, HOXC4, HOXC9, HOXD1, HPSE2, HS3ST3A1, HS3ST5, HS6ST1, HSD11B2, HSPA12A, HSPA5, HSPA8, HSPB1, HTRA1, HUNK, ID1, ID4, IER2, IER3, IFITM3, IGDCC3, IGF1, IGF2, IGFBP2, IGFBP3, IGFBP4, IGFBP5, IGFBP7, IGFBPL1, IGSF10, IGSF11, IGSF9, IKZF2, IL13RA1, IL17RD, IL1R1, IL1RAPL2, IL6ST, ILDR2, ILF2, INA, INF2, INHBA, INS-IGF2, INSM1, INTU, IQCJ-SCHIP1, IQGAP1, IRAG1, IRF2BP2, IRF3, IRS1, IRX3, ISCA1, ISLR, ISM1, ISOC2, ITGA1, ITGA10, ITGA11, ITGA4, ITGA5, ITGA8, ITGA9, ITGB1, ITIH5, ITM2A, ITM2C, ITPR1, ITPR2, ITPRIPL2, ITSN1, JAG1, JAM2, JPH4, JPT1, JUNB, JUND, KALRN, KANK2, KCNB1, KCNB2, KCND2, KCND3, KCNH7, KCNH8, KCNIP1, KCNIP4, KCNJ3, KCNK10, KCNMA1, KCNQ2, KCTD12, KCTD16, KCTD8, KDELR2, KHDRBS2, KIAA0319L, KIAA1217, KIAA1549L, KIAA1958, KIDINS220, KIF16B, KIF1A, KIF1B, KIF21A, KIF21B, KIF23, KIF26B, KIF3A, KIF5A, KIF5C, KIRREL3, KLF2, KLF6, KLF7, KLF9, KLHDC8A, KLHL1, KLHL14, KRT8, L1CAM, LAMA2, LAMA4, LAMB1, LAMC1, LAMC3, LAMP1, LAMP5, LAPTM4A, LAPTM4B, LARGE1, LASP1, LATS2, LBH, LCAT, LCOR, LEFTY2, LEMD1, LGALS1, LGALS3BP, LGI1, LGI2, LGR4, LGR5, LHFPL6, LHX1, LHX5, LHX9, LIMA1, LIMCH1, LIMS2, LIN28B, LIN7A, LINGO1, LINGO2, LITAF, LIX1, LMAN1, LMBR1L, LMBRD2, LMCD1, LMNB2, LMO7, LMOD1, LMTK3, LMX1A, LNPK, LOX, LOXL2, LPAR1, LPCAT3, LPIN2, LPP, LRCH2, LRIG1, LRIG3, LRP10, LRP1B, LRP2, LRP2BP, LRP8, LRRC17, LRRC4, LRRC49, LRRC8B, LRRN1, LRRN2, LRRTM3, LRRTM4, LSAMP, LTBP1, LTBP2, LTBP3, LUM, LUZP2, LY6H, LYPD1, LYST, MACROD2, MAFA, MAFB, MAGED2, MAGI3, MAK, MAL, MAMDC2, MAML3, MAMLD1, MAP1B, MAP2, MAP3K1, MAP4, MAP6, MAP7, MAP7D3, MAPK10, MAPK4, MAPK8, MAPK8IP1, MAPRE2, MAPT, MARCHF1, MARCKS, MARVELD1, MAST1, MATCAP1, MATN2, MATN3, MATN4, MBNL1, MBP, MCAM, MCF2L2, MCM3, MCM6, MCTP1, MDFI, MDGA1, MDGA2, MDK, MECOM, MED12L, MEF2C, MEGF10, MEIS1, MEIS2, MEIS3, MEOX1, MEOX2, METRN, METTL24, MFAP4, MFNG, MGAT1, MGAT4A, MGAT4C, MGAT5B, MGP, MIB1, MINDY2, MIS18BP1, MIXL1, MKI67, MKRN3, MKX, MLEC, MLLT11, MMP11, MMP14, MMP16, MMP2, MMRN1, MN1, MOB3B, MORF4L2, MOXD1, MPPED2, MPZL2, MRC2, MSI1, MSI2, MSRB3, MSX1, MTCH1, MTHFD2, MTHFD2L, MTMR6, MTMR7, MTUS1, MTUS2, MXD4, MXI1, MXRA5, MYADM, MYBBP1A, MYCBP2, MYCL, MYEF2, MYH10, MYH3, MYH8, MYH9, MYL1, MYL12A, MYL6, MYL7, MYL9, MYLIP, MYLK, MYO10, MYO16, MYO1C, MYO1E, MYO3A, MYO5A, MYOD1, MYOF, MYOG, MYORG, MYT1, MYT1L, N4BP3, NAALAD2, NABP1, NALF1, NARS1, NARS2, NAV2, NAV3, NBEA, NCAM1, NCAN, NCF2, NCKAP5, NCOR2, NDNF, NDP, NDRG1, NDRG2, NDRG4, NDST3, NDUFA11, NEB, NEBL, NECTIN1, NECTIN3, NEDD4L, NEDD9, NEFL, NEFM, NEK5, NEK6, NELL2, NET1, NEUROG2, NEXMIF, NEXN, NFASC, NFATC1, NFATC2, NFIB, NFIC, NFIX, NFKB2, NFKBIA, NGEF, NGFR, NHLH1, NHLH2, NHSL2, NIBAN2, NID2, NKAIN1, NKAIN4, NKX1-2, NLGN1, NLGN4X, NLGN4Y, NLRP1, NME7, NMNAT2, NOL4, NOP10, NOP14, NOTCH2, NOVA1, NOVA2, NPAS3, NPPC, NPR3, NQO1, NR2F1, NR3C1, NR3C2, NR6A1, NRCAM, NRG1, NRG3, NRK, NRP1, NRSN1, NRXN1, NRXN2, NRXN3, NSG1, NSG2, NSUN6, NT5DC2, NT5E, NTM, NTN4, NTNG1, NTRK2, NTRK3, NUAK1, NUCKS1, NUCLEOLIN, NUP62CL, NUPR1, NWD2, NXPH2, NYNRIN, OAF, OCA2, OCIAD2, OGN, OLFM1, OLFM3, OLFML2B, OLFML3, OLIG3, ONECUT1, ONECUT2, OPCML, OSBPL10, OSBPL3, OST4, OTUD7A, OXR1, P2RX3, P3H1, P3H2, P3H4, P4HB, PAK3, PAK5, PALLD, PALM2AKAP2, PALMD, PAN2, PAPSS2, PARVA, PAX3, PAX6, PAXBP1, PCBP4, PCDH11Y, PCDH15, PCDH18, PCDH8, PCDH9, PCLO, PCOLCE, PCOLCE2, PCSK1N, PCSK5, PCSK7, PDE1A, PDE1C, PDE3A, PDE3B, PDE4D, PDE7A, PDGFC, PDGFD, PDGFRA, PDGFRB, PDIA4, PDIA6, PDLIM7, PDPN, PDZRN3, PDZRN4, PEG10, PELI2, PEX2, PFN1, PGAP1, PGM1, PGM2L1, PHACTR1, PHACTR2, PHB1, PHF21B, PHIP, PHLDA1, PHLDB2, PHYHIPL, PIEZO2, PIK3R1, PKDCC, PKIA, PKIB, PKMYT1, PLA2R1, PLAGL1, PLAGL2, PLCB4, PLCE1, PLCH1, PLCL1, PLD1, PLD5, PLEKHA5, PLEKHA6, PLEKHG1, PLEKHH2, PLIN3, PLOD1, PLOD2, PLS3, PLSCR1, PLXDC2, PLXNA2, PLXNA4, PLXND1, PMEL, PMP22, PNMA8C, POGLUT3, POLQ, POLR2E, POSTN, POU2F2, POU3F1, POU3F2, POU4F1, POU6F2, PPFIA2, PPFIBP1, PPIB, PPIC, PPM1E, PPM1L, PPP1R14C, PPP1R17, PPP1R26, PPT1, PRAG1, PRDM6, PREX1, PREX2, PRICKLE1, PRKAA2, PRKACA, PRKAR1B, PRKAR2B, PRKCG, PRKG1, PRKN, PROX1, PRPH, PRR16, PRR36, PRRT2, PRRX1, PRSS35, PRTG, PSMC3, PSMG4, PTAR1, PTCHD4, PTGES2, PTGFRN, PTGIS, PTGR3, PTN, PTPN4, PTPRM, PTPRN2, PTPRO, PTPRS, PTPRZ1, PTX3, PURG, PXDN, PYCR1, PYGL, RAB11FIP1, RAB31, RAB34, RAB38, RAB3A, RAB3B, RAB3C, RAB6B, RAI14, RALGAPA2, RALYL, RAPGEF5, RAPSN, RARB, RARG, RARRES2, RASA1, RASGEF1B, RASGRP3, RASL11B, RASSF4, RBFOX1, RBFOX3, RBM20, RBMS1, RBMS3, RBP1, RBPMS, RCAN1, RCAN2, RCOR2, REEP1, RELN, RERE, REST, RFX2, RFX3, RFX4, RGCC, RGMA, RGMB, RGS17, RGS20, RGS5, RGS7, RGS7BP, RGS8, RHBDL3, RHOA, RHOB, RHOBTB1, RHOBTB3, RHOC, RHOJ, RHPN2, RIMBP2, RIMS2, RIMS3, RIPOR2, RITA1, RNF130, RNF144A, RNF217, RNF220, RNFT2, ROBO1, ROBO2, ROBO3, ROR1, RORA, RORB, RPL13A, RPL15, RPL26, RPL27A, RPL35, RPL8, RPLP0, RPLP1, RPN1, RPS17, RPS2, RPS4X, RPS6, RPS6KA6, RPS6KL1, RRAGD, RRBP1, RRP7A, RSPO1, RSPO2, RSU1, RTKN, RTN1, RTN4R, RUFY2, RUFY3, RUNX1, RUNX1T1, S100A10, S100A11, S100A6, S1PR3, SALL1, SALL3, SALL4, SAMD4A, SAMD5, SCARB1, SCG2, SCG3, SCML4, SCN3A, SCN3B, SCRG1, SCRT1, SCRT2, SCUBE2, SDC2, SDCCAG8, SDK1, SDK2, SEC11A, SEC13, SEC24D, SEC31A, SECISBP2, SELENOW, SEMA3A, SEMA3B, SEMA3C, SEMA3D, SEMA3E, SEMA5A, SEMA5B, SEMA6A, SEMA6D, SEPTIN11, SEPTIN3, SERF2, SERPINE1, SERPINE2, SERPINF1, SERPINH1, SERTAD4, SEZ6L2, SF3B4, SFRP1, SFT2D2, SGCZ, SH3BGRL, SH3BGRL3, SH3PXD2A, SHANK2, SHC1, SHC3, SHCBP1, SHISA2, SHISA3, SHISA9, SHPRH, SHROOM3, SIPA1L1, SIPA1L2, SIRT6, SIX1, SIX4, SKAP2, SLAIN1, SLC12A4, SLC15A3, SLC16A4, SLC17A6, SLC18A1, SLC1A2, SLC1A3, SLC24A2, SLC24A3, SLC25A24, SLC25A30, SLC2A1, SLC35A2, SLC35D1, SLC35F1, SLC35F4, SLC37A1, SLC44A5, SLC4A4, SLC4A7, SLC4A8, SLC5A12, SLC5A7, SLC6A15, SLC8A1, SLC8A2, SLC8A3, SLC9A1, SLC9A9, SLCO3A1, SLCO5A1, SLCO6A1, SLIT1, SLIT2, SLIT3, SLITRK1, SLITRK5, SMARCA2, SMC2, SMIM10L2B, SMOC1, SMOC2, SNAI2, SNAP91, SNAPC3, SNCG, SNED1, SNTB1, SNTG2, SNX5, SOCS1, SORBS1, SORBS2, SORCS1, SORL1, SOX10, SOX11, SOX13, SOX2, SOX3, SOX4, SOX5, SOX6, SOX9, SPARC, SPATS2L, SPHKAP, SPOCK2, SPOCK3, SPON1, SPRY1, SPSB4, SPTBN1, SPTBN2, SRCIN1, SRGAP3, SRM, SRPX, SRPX2, SRRM3, SRRM4, SSBP3, SSH2, SSR2, SSTR2, ST18, ST6GAL2, ST6GALNAC4, ST8SIA3, ST8SIA4, ST8SIA6, STAC, STARD8, STAT3, STAT4, STAT6, STAU2, STC2, STEAP2, STING1, STK17B, STMN2, STMN4, STON2, STOX2, STRA6, STXBP5L, SULF1, SULF2, SULT1E1, SUMO3, SURF4, SUSD5, SVEP1, SVOP, SYBU, SYN2, SYN3, SYNPO, SYP, SYT1, SYT11, SYT14, SYT16, SYT4, TACC2, TAGLN, TAGLN3, TANC1, TAX1BP3, TBC1D1, TBCK, TBL1Y, TBX15, TCF20, TCF7L1, TCP11L1, TDRP, TENM2, TENM4, TENT5A, TES, TET2, TFAP2A, TFAP2B, TFDP2, TFPI, TGFB1, TGFB1I1, TGFB2, TGFB3, TGFBI, THBD, THBS1, THRB, THSD4, THSD7A, THY1, TIMP1, TIMP2, TIMP3, TK1, TLCD3B, TLN1, TM4SF1, TMBIM1, TMC6, TMED10, TMEFF2, TMEM117, TMEM119, TMEM121B, TMEM132B, TMEM163, TMEM169, TMEM170B, TMEM176A, TMEM176B, TMEM178B, TMEM47, TMEM59L, TMPRSS15, TMSB10, TNC, TNFRSF11B, TNFRSF1A, TNNI1, TNS1, TNS2, TNS3, TOP2A, TOX, TOX3, TP53, TP53I3, TPBG, TPD52, TPM1, TPM2, TPM3, TPM4, TPPP, TPPP3, TPT1, TPX2, TRABD2B, TRAF5, TRAM2, TRIL, TRIM2, TRIM21, TRIM24, TRIM25, TRIM36, TRIM47, TRIM66, TRIM71, TRIP10, TRMT9B, TRPC4, TRPM3, TRPS1, TSHZ1, TSHZ2, TSLIG3A, TSPAN18, TSPAN2, TSPAN5, TSPOAP1, TTBK2, TTN, TTYH1, TUBA1A, TUBB2B, TUBB4A, TUBB6, TUT4, TWIST1, TXNDC16, UACA, UBA7, UBE2M, UBE2QL1, UBE3D, UBTF, UGDH, UNC13A, UNC5C, UNC5CL, UNC5D, UNC79, UROD, USH1C, USP9Y, UTY, VANGL2, VAT1L, VAV2, VAV3, VCAN, VCL, VCP, VGLL3, VIM, VIP, VKORC1, VPS13C, WASF1, WASF2, WDFY3, WDR1, WDR17, WDR47, WDR86, WFIKKN1, WIF1, WNK2, WNT3, WNT3A, WNT4, WSB1, WSCD1, WSCD2, WWC1, WWTR1, XKR4, XKR6, XKR7, XPR1, YARS1, YBX3, ZBTB16, ZBTB18, ZBTB20, ZBTB7C, ZC2HC1A, ZC3H12C, ZC3HAV1, ZC4H2, ZCCHC24, ZDHHC21, ZEB1, ZFHX2, ZFHX4, ZFP36L1, ZFP36L2, ZFPM2, ZIC1, ZIC4, ZMAT4, ZNF124, ZNF195, ZNF235, ZNF248, ZNF254, ZNF385B, ZNF418, ZNF423, ZNF469, ZNF638, ZNF706, ZNF764, ZNF804B, ZNF843, ZNF891, ZNF91, ZNRF3, ZSWIM5, ZSWIM6, ZWINT, ZYX
Column: mmc3.xlsx-Table_S2_BEAM_clusters-ensembl_ID

Genes (1790): A2M, ABAT, ABLIM1, ABTB3, ACOT9, ACTA1, ACTA2, ACTB, ACTC1, ACTG1, ACTG2, ACTN1, ACTN4, ACVR2A, ACVR2B, ADA, ADAM12, ADAM22, ADAMTS1, ADAMTS12, ADAMTS19, ADAMTS6, ADARB2, ADCY2, ADCY8, ADCYAP1R1, ADD2, ADGRA2, ADGRA3, ADGRB3, ADGRG1, ADGRL3, ADGRV1, ADRA1A, AFAP1, AFDN, AFF2, AFF3, AGAP1, AGO1, AGPAT4, AGPAT5, AGTPBP1, AGTR1, AHI1, AIG1, AIM2, AKAP6, AKT1S1, ALDH1A1, ALDH1A2, ALK, ALPL, ALYREF, AMN1, AMOT, AMOTL2, ANGPT1, ANGPTL1, ANK1, ANK2, ANK3, ANKFN1, ANKRD1, ANKS1B, ANO5, ANOS1, ANXA1, ANXA11, ANXA2, ANXA5, ANXA6, AOPEP, AP2M1, AP2S1, AP3B2, APBA1, APBA2, APBB2, APC2, APCDD1, APLP2, APOE, APP, ARFGEF3, ARHGAP10, ARHGAP20, ARHGAP21, ARHGAP28, ARHGAP29, ARHGAP31, ARHGAP32, ARHGAP42, ARHGAP6, ARHGDIA, ARHGEF3, ARHGEF4, ARHGEF40, ARK2C, ARL4C, ARPC1B, ARPC2, ARPC5, ARPP21, ARSJ, ASIC2, ASPN, ASS1, ASTN1, ASTN2, ASXL3, ATCAY, ATL3, ATOX1, ATP1A2, ATP1A3, ATP1B1, ATP1B2, ATP8A1, ATXN3, AXIN2, B2M, B3GAT1, B3GNT9, B4GALT1, BARD1, BARHL1, BARHL2, BARX2, BAZ2B, BCAR1, BCKDHB, BCL7C, BEND7, BEX1, BGN, BHLHE22, BICC1, BICD1, BICDL1, BMP4, BMP5, BMP7, BNC2, BOC, BOP1, BRINP3, BRSK2, BSN, C11orf24, C12orf75, C14orf132, C14orf39, C1GALT1, C1R, C1orf198, C1orf21, C5orf15, C5orf58, C9orf72, CA10, CA2, CACNA1A, CACNA1B, CACNA1E, CACNA2D1, CACNG7, CADM1, CADM2, CADM3, CADPS, CADPS2, CALCB, CALD1, CALR, CALU, CAMK2D, CAMK2N1, CAMKV, CAMTA1, CAPN6, CAPNS1, CAPS2, CASD1, CASK, CASZ1, CATSPERG, CAVIN1, CAVIN3, CAVIN4, CBFA2T3, CBLB, CBLN1, CBLN2, CBX6, CCBE1, CCDC102A, CCDC136, CCDC146, CCDC148, CCDC194, CCDC198, CCDC80, CCDC82, CCDC88C, CCN1, CCN2, CCN4, CCND1, CCSER1, CD164, CD200, CD24, CD248, CD2BP2, CD44, CD47, CD63, CD81, CDC42BPA, CDC42EP5, CDCA7L, CDH10, CDH11, CDH18, CDH2, CDH4, CDH6, CDH7, CDK2AP1, CDK2AP2, CDK4, CDK6, CDK8, CDKN1C, CEBPD, CECR2, CELF3, CELF4, CELF5, CELSR1, CELSR2, CELSR3, CEMIP, CEMIP2, CENPB, CENPF, CENPP, CENPV, CENPX, CEP170, CEP41, CFAP20DC, CFAP43, CFAP69, CFAP91, CFH, CFL1, CHCHD2, CHD3, CHD7, CHGA, CHL1, CHMP1A, CHMP3, CHN1, CHRNA3, CHRNA5, CHRNB4, CHST15, CHST8, CHST9, CHSY1, CHSY3, CIP2A, CITED4, CKAP4, CKB, CLASP2, CLCN4, CLGN, CLIC4, CLMP, CLSTN2, CLTC, CLVS2, CMBL, CMIP, CNIH2, CNKSR3, CNMD, CNN1, CNN2, CNN3, CNR1, CNTFR, CNTN2, CNTN3, CNTNAP2, CNTNAP3B, CNTNAP4, CNTNAP5, COBLL1, COL11A1, COL11A2, COL12A1, COL14A1, COL16A1, COL1A1, COL1A2, COL21A1, COL23A1, COL24A1, COL25A1, COL27A1, COL2A1, COL3A1, COL4A1, COL4A2, COL5A1, COL5A2, COL6A2, COL6A3, COL8A1, COL8A2, COL9A1, COL9A2, COL9A3, COMTD1, COPB2, COPG2, CORO1B, CPE, CPEB3, CPEB4, CPED1, CPLX2, CPNE4, CRABP1, CRABP2, CRACD, CRADD, CRB1, CRB2, CREB3L2, CRIM1, CRMP1, CRTAP, CRYBG3, CSMD2, CSMD3, CSPG4, CSRNP3, CSRP1, CSRP2, CTDSP2, CTHRC1, CTNNA2, CTNNA3, CTNND2, CTSA, CTSC, CUX1, CUX2, CXADR, CXCL12, CXCR4, CXXC4, CYB5R2, CYBA, CYBRD1, CYFIP2, CYP1B1, CYRIA, CYYR1, DAAM1, DAAM2, DAB2, DACH1, DACH2, DACT1, DACT2, DAP, DAPK1, DCC, DCHS2, DCLK1, DCN, DCT, DCX, DDAH1, DDIT4, DDR1, DDR2, DDX60L, DENND1B, DENND2A, DENND5B, DES, DGKB, DIAPH3, DIRAS2, DISP3, DKK1, DLC1, DLK1, DLL1, DLL3, DMD, DMKN, DNAH7, DNAI7, DNER, DNMT3B, DOCK1, DOCK3, DOCK5, DOP1B, DPF1, DPF3, DPP10, DPYD, DPYSL2, DPYSL4, DPYSL5, DRAM2, DRAXIN, DRD2, DSC3, DSE, DSEL, DST, DSTN, DTNA, DTX1, DTX4, DUSP8, DYNC1I1, DYNC2I2, DZIP3, EBF1, EBF2, EBF3, ECE1, EDIL3, EDNRA, EDNRB, EFEMP1, EFEMP2, EFNA5, EFNB2, EFNB3, EGFL7, EGFR, EGR1, EHD2, EHD4, EIF4G1, ELAPOR2, ELAVL2, ELAVL3, ELAVL4, ELFN1, ELK1, ELK3, ELMO1, ELN, ELOVL1, EMILIN1, EML3, EML4, EML5, EMP1, ENDOD1, ENG, ENO1, ENO2, ENOX2, EPB41, EPB41L2, EPB41L4A, EPHA1, EPHA3, EPHA5, EPHA7, EPHB1, EPHB4, EPM2A, EPS8, EPSTI1, ERBB4, ERC2, ERG, ERN1, ERRFI1, ESRRG, ESYT1, ETFB, ETS1, ETS2, EVA1B, EXOC6, EYA1, EYA2, EZR, FAM114A1, FAM117A, FAM117B, FAM135A, FAM163A, FAM167A, FAM169A, FAM184A, FAM219A, FAP, FAR2, FAT1, FAT3, FAT4, FBL, FBLN1, FBLN5, FBN1, FBN2, FBN3, FBXL4, FBXL7, FCGRT, FERMT2, FEZ1, FGD4, FGF12, FGF13, FGF14, FGFR1, FGFR2, FHDC1, FHIP1A, FHL3, FHOD3, FIBIN, FKBP10, FKBP14, FKBP1A, FLI1, FLII, FLNA, FLNB, FLRT2, FMN2, FMNL3, FN1, FNBP1L, FNDC1, FNDC3B, FNDC5, FOS, FOSB, FOXC1, FOXC2, FOXD1, FOXJ1, FOXP1, FOXP4, FREM1, FREM2, FRMD3, FRMD4B, FRMD5, FRMD6, FRY, FRYL, FSD1L, FSIP2, FSTL1, FSTL4, FSTL5, FTH1, FTSJ3, FUT9, FXYD5, FYN, FZD2, FZD3, FZD5, FZD8, GAB2, GABRB2, GABRB3, GADD45B, GALNT10, GALNT13, GALNT14, GALNT3, GALNT8, GAP43, GAS2, GAS6, GASK1B, GBP1, GBX2, GCNT1, GDAP1, GDAP1L1, GDF7, GEMIN7, GFRA1, GFUS, GHR, GJA1, GKAP1, GLCCI1, GLDC, GLI2, GLI3, GLIS3, GLRA2, GLT8D2, GLTP, GLYATL2, GMDS, GNAO1, GNB4, GNG2, GNG4, GOLGA2, GPATCH4, GPC2, GPC3, GPC4, GPC5, GPC6, GPHN, GPM6A, GPM6B, GPR135, GPR137C, GPR176, GPR19, GPRC5B, GPRIN1, GPRIN3, GPX7, GPX8, GREB1, GREB1L, GREM2, GRIA1, GRIA2, GRIA4, GRID2, GRIK1, GRIK2, GRIK3, GRIN2A, GRIN2D, GRIP1, GRK3, GRN, GSAP, GSE1, GSK3B, GSN, GSTP1, GXYLT1, GXYLT2, GYPA, HDAC4, HDLBP, HECTD4, HECW1, HES4, HES5, HES6, HHIP, HID1, HIF1A, HIVEP2, HIVEP3, HLA-DMA, HMCN1, HMGA1, HMGA2, HMGCLL1, HNRNPA1, HNRNPF, HOXA10, HOXA5, HOXA6, HOXA9, HOXB1, HOXB2, HOXB3, HOXB4, HOXB5, HOXB6, HOXB7, HOXB8, HOXB9, HOXC10, HOXC4, HOXC9, HOXD1, HPSE2, HS3ST3A1, HS3ST5, HS6ST1, HSD11B2, HSPA12A, HSPA5, HSPA8, HSPB1, HTRA1, HUNK, ID1, ID4, IER2, IER3, IFITM3, IGDCC3, IGF1, IGF2, IGFBP2, IGFBP3, IGFBP4, IGFBP5, IGFBP7, IGFBPL1, IGSF10, IGSF11, IGSF9, IGSF9B, IKZF2, IL13RA1, IL17RD, IL1R1, IL1RAPL2, IL6ST, ILDR2, ILF2, INA, INF2, INHBA, INS-IGF2, INSM1, INTU, IQCJ-SCHIP1, IQGAP1, IRAG1, IRF2BP2, IRF3, IRS1, IRX3, ISCA1, ISLR, ISM1, ISOC2, ITGA1, ITGA10, ITGA11, ITGA4, ITGA5, ITGA8, ITGA9, ITGB1, ITIH5, ITM2A, ITM2C, ITPR1, ITPR2, ITPRIPL2, ITSN1, JAG1, JAM2, JPH4, JPT1, JUNB, JUND, KALRN, KANK2, KCNB1, KCNB2, KCND2, KCND3, KCNH7, KCNH8, KCNIP1, KCNIP4, KCNJ3, KCNK10, KCNMA1, KCNQ2, KCTD12, KCTD16, KCTD8, KDELR2, KHDRBS2, KIAA0319L, KIAA1217, KIAA1549L, KIAA1958, KIDINS220, KIF16B, KIF1A, KIF1B, KIF21A, KIF21B, KIF23, KIF26B, KIF3A, KIF5A, KIF5C, KIRREL3, KLF2, KLF6, KLF7, KLF9, KLHDC8A, KLHL1, KLHL14, KLHL23, KRT8, L1CAM, LAMA2, LAMA4, LAMB1, LAMC1, LAMC3, LAMP1, LAMP5, LAPTM4A, LAPTM4B, LARGE1, LASP1, LATS2, LBH, LCAT, LCOR, LEFTY2, LEMD1, LGALS1, LGALS3BP, LGI1, LGI2, LGR4, LGR5, LHFPL6, LHX1, LHX5, LHX9, LIMA1, LIMCH1, LIMS2, LIN28B, LIN7A, LINGO1, LINGO2, LITAF, LIX1, LMAN1, LMBR1L, LMBRD2, LMCD1, LMNB2, LMO7, LMOD1, LMTK3, LMX1A, LNPK, LOX, LOXL2, LPAR1, LPCAT3, LPIN2, LPP, LRCH2, LRIG1, LRIG3, LRP10, LRP1B, LRP2, LRP2BP, LRP8, LRRC17, LRRC4, LRRC49, LRRC8B, LRRN1, LRRN2, LRRTM3, LRRTM4, LSAMP, LTBP1, LTBP2, LTBP3, LUM, LUZP2, LY6H, LYPD1, LYST, MACROD2, MAFA, MAFB, MAGED2, MAGI3, MAK, MAL, MAMDC2, MAML3, MAMLD1, MAP1B, MAP2, MAP3K1, MAP4, MAP6, MAP7, MAP7D3, MAPK10, MAPK4, MAPK8, MAPK8IP1, MAPRE2, MAPT, MARCHF1, MARCKS, MARVELD1, MAST1, MATCAP1, MATN2, MATN3, MATN4, MBNL1, MBP, MCAM, MCF2L2, MCM3, MCM6, MCTP1, MDFI, MDGA1, MDGA2, MDK, MECOM, MED12L, MEF2C, MEGF10, MEIS1, MEIS2, MEIS3, MEOX1, MEOX2, METRN, METTL24, MFAP4, MFNG, MGAT1, MGAT4A, MGAT4C, MGAT5B, MGP, MIB1, MINDY2, MIS18BP1, MIXL1, MKI67, MKRN3, MKX, MLEC, MLLT11, MMP11, MMP14, MMP16, MMP2, MMRN1, MN1, MOB3B, MORF4L2, MOXD1, MPPED2, MPZL2, MRC2, MSI1, MSI2, MSRB3, MSX1, MTCH1, MTCL3, MTHFD2, MTHFD2L, MTMR6, MTMR7, MTUS1, MTUS2, MXD4, MXI1, MXRA5, MYADM, MYBBP1A, MYCBP2, MYCL, MYEF2, MYH10, MYH3, MYH8, MYH9, MYL1, MYL12A, MYL6, MYL7, MYL9, MYLIP, MYLK, MYO10, MYO16, MYO1C, MYO1E, MYO3A, MYO5A, MYOD1, MYOF, MYOG, MYORG, MYT1, MYT1L, N4BP3, NAALAD2, NABP1, NALF1, NARS1, NARS2, NAV2, NAV3, NBEA, NBL1, NCAM1, NCAN, NCF2, NCKAP5, NCOR2, NDNF, NDP, NDRG1, NDRG2, NDRG4, NDST3, NDUFA11, NEB, NEBL, NECTIN1, NECTIN3, NEDD4L, NEDD9, NEFL, NEFM, NEK5, NEK6, NELL2, NET1, NEUROG2, NEXMIF, NEXN, NFASC, NFATC1, NFATC2, NFIB, NFIC, NFIX, NFKB2, NFKBIA, NGEF, NGFR, NHLH1, NHLH2, NHSL2, NIBAN2, NID2, NKAIN1, NKAIN4, NKX1-2, NLGN1, NLGN4X, NLGN4Y, NLRP1, NME7, NMNAT2, NOL4, NOP10, NOP14, NOTCH2, NOVA1, NOVA2, NPAS3, NPPC, NPR3, NQO1, NR2F1, NR3C1, NR3C2, NR6A1, NRCAM, NRG1, NRG3, NRK, NRP1, NRSN1, NRXN1, NRXN2, NRXN3, NSG1, NSG2, NSUN6, NT5DC2, NT5E, NTM, NTN4, NTNG1, NTRK2, NTRK3, NUAK1, NUCKS1, NUCLEOLIN, NUP62CL, NUPR1, NWD2, NXPH2, NYNRIN, OAF, OCA2, OCIAD2, OGN, OLFM1, OLFM3, OLFML2B, OLFML3, OLIG3, ONECUT1, ONECUT2, OPCML, OSBPL10, OSBPL3, OST4, OTUD7A, OXR1, P2RX3, P3H1, P3H2, P3H4, P4HB, PAK3, PAK5, PALLD, PALM2AKAP2, PALMD, PAN2, PAPSS2, PARVA, PAX3, PAX6, PAXBP1, PCBP4, PCDH11Y, PCDH15, PCDH18, PCDH8, PCDH9, PCLO, PCOLCE, PCOLCE2, PCSK1N, PCSK5, PCSK7, PDE1A, PDE1C, PDE3A, PDE3B, PDE4D, PDE7A, PDGFC, PDGFD, PDGFRA, PDGFRB, PDIA4, PDIA6, PDLIM7, PDPN, PDZRN3, PDZRN4, PEG10, PELI2, PEX2, PFN1, PGAP1, PGM1, PGM2L1, PHACTR1, PHACTR2, PHB1, PHF21B, PHIP, PHLDA1, PHLDB2, PHYHIPL, PIEZO2, PIK3R1, PKDCC, PKIA, PKIB, PKMYT1, PLA2R1, PLAGL1, PLAGL2, PLCB4, PLCE1, PLCH1, PLCL1, PLD1, PLD5, PLEKHA5, PLEKHA6, PLEKHG1, PLEKHH2, PLIN3, PLOD1, PLOD2, PLS3, PLSCR1, PLXDC2, PLXNA2, PLXNA4, PLXND1, PMEL, PMP22, PNMA8C, POGLUT3, POLQ, POLR2E, POSTN, POU2F2, POU3F1, POU3F2, POU4F1, POU6F2, PPFIA2, PPFIBP1, PPIB, PPIC, PPM1E, PPM1L, PPP1R14C, PPP1R17, PPP1R26, PPT1, PRAG1, PRDM6, PREX1, PREX2, PRICKLE1, PRKAA2, PRKACA, PRKAR1B, PRKAR2B, PRKCG, PRKG1, PRKN, PROX1, PRPH, PRR16, PRR36, PRRT2, PRRX1, PRSS35, PRTG, PSMC3, PSMG4, PTAR1, PTCHD4, PTGES2, PTGFRN, PTGIS, PTGR3, PTN, PTPN4, PTPRM, PTPRN2, PTPRO, PTPRS, PTPRZ1, PTX3, PURG, PXDN, PYCR1, PYGL, RAB11FIP1, RAB31, RAB34, RAB38, RAB3A, RAB3B, RAB3C, RAB6B, RAI14, RALGAPA2, RALYL, RAPGEF5, RAPSN, RARB, RARG, RARRES2, RASA1, RASGEF1B, RASGRP3, RASL11B, RASSF4, RBFOX1, RBFOX3, RBM20, RBMS1, RBMS3, RBP1, RBPMS, RCAN1, RCAN2, RCOR2, REEP1, RELN, RERE, REST, RFX2, RFX3, RFX4, RGCC, RGMA, RGMB, RGS17, RGS20, RGS5, RGS7, RGS7BP, RGS8, RHBDL3, RHOA, RHOB, RHOBTB1, RHOBTB3, RHOC, RHOJ, RHPN2, RIMBP2, RIMS2, RIMS3, RIPOR2, RITA1, RNF130, RNF144A, RNF217, RNF220, RNFT2, ROBO1, ROBO2, ROBO3, ROR1, RORA, RORB, RPL13A, RPL15, RPL26, RPL27A, RPL35, RPL8, RPLP0, RPLP1, RPN1, RPS17, RPS2, RPS4X, RPS6, RPS6KA6, RPS6KL1, RRAGD, RRBP1, RRP7A, RSPO1, RSPO2, RSU1, RTKN, RTN1, RTN4R, RUFY2, RUFY3, RUNX1, RUNX1T1, S100A10, S100A11, S100A6, S1PR3, SALL1, SALL3, SALL4, SAMD4A, SAMD5, SCARB1, SCG2, SCG3, SCML4, SCN3A, SCN3B, SCRG1, SCRT1, SCRT2, SCUBE2, SDC2, SDCCAG8, SDK1, SDK2, SEC11A, SEC13, SEC24D, SEC31A, SECISBP2, SELENOW, SEMA3A, SEMA3B, SEMA3C, SEMA3D, SEMA3E, SEMA5A, SEMA5B, SEMA6A, SEMA6D, SERF2, SERPINE1, SERPINE2, SERPINF1, SERPINH1, SERTAD4, SEZ6L2, SF3B4, SFRP1, SFT2D2, SGCZ, SH3BGRL, SH3BGRL3, SH3PXD2A, SHANK2, SHC1, SHC3, SHCBP1, SHISA2, SHISA3, SHISA9, SHPRH, SHROOM3, SIPA1L1, SIPA1L2, SIRT6, SIX1, SIX4, SKAP2, SLAIN1, SLC12A4, SLC15A3, SLC16A4, SLC17A6, SLC18A1, SLC1A2, SLC1A3, SLC24A2, SLC24A3, SLC25A24, SLC25A30, SLC2A1, SLC35A2, SLC35D1, SLC35F1, SLC35F4, SLC37A1, SLC44A5, SLC4A4, SLC4A7, SLC4A8, SLC5A12, SLC5A7, SLC6A15, SLC8A1, SLC8A2, SLC8A3, SLC9A1, SLC9A9, SLCO3A1, SLCO5A1, SLCO6A1, SLIT1, SLIT2, SLIT3, SLITRK1, SLITRK5, SMARCA2, SMC2, SMIM10L2B, SMOC1, SMOC2, SNAI2, SNAP91, SNAPC3, SNCG, SNED1, SNTB1, SNTG2, SNX5, SOCS1, SORBS1, SORBS2, SORCS1, SORL1, SOX10, SOX11, SOX13, SOX2, SOX3, SOX4, SOX5, SOX6, SOX9, SPARC, SPATS2L, SPHKAP, SPOCK2, SPOCK3, SPON1, SPRY1, SPSB4, SPTBN1, SPTBN2, SRCIN1, SRGAP3, SRM, SRPX, SRPX2, SRRM3, SRRM4, SSBP3, SSH2, SSR2, SSTR2, ST18, ST6GAL2, ST6GALNAC4, ST8SIA3, ST8SIA4, ST8SIA6, STAC, STARD8, STAT3, STAT4, STAT6, STAU2, STC2, STEAP2, STING1, STK17B, STMN2, STMN4, STON2, STOX2, STRA6, STXBP5L, SULF1, SULF2, SULT1E1, SUMO3, SURF4, SUSD5, SVEP1, SVOP, SYBU, SYN2, SYN3, SYNPO, SYP, SYT1, SYT11, SYT14, SYT16, SYT4, TACC2, TAGLN, TAGLN3, TANC1, TAX1BP3, TBC1D1, TBCK, TBL1Y, TBX15, TCF20, TCF7L1, TCP11L1, TDRP, TENM2, TENM4, TENT5A, TES, TET2, TFAP2A, TFAP2B, TFDP2, TFPI, TGFB1, TGFB1I1, TGFB2, TGFB3, TGFBI, THBD, THBS1, THRB, THSD4, THSD7A, THY1, TIMP1, TIMP2, TIMP3, TK1, TLCD3B, TLN1, TM4SF1, TMBIM1, TMC6, TMED10, TMEFF2, TMEM117, TMEM119, TMEM121B, TMEM132B, TMEM163, TMEM169, TMEM170B, TMEM176A, TMEM176B, TMEM178B, TMEM47, TMEM59L, TMPRSS15, TMSB10, TNC, TNFRSF11B, TNFRSF1A, TNNI1, TNS1, TNS2, TNS3, TOP2A, TOX, TOX3, TP53, TP53I3, TPBG, TPD52, TPM1, TPM2, TPM3, TPM4, TPPP, TPPP3, TPT1, TPX2, TRABD2B, TRAF5, TRAM2, TRIL, TRIM2, TRIM21, TRIM24, TRIM25, TRIM36, TRIM47, TRIM66, TRIM71, TRIP10, TRMT9B, TRPC4, TRPM3, TRPS1, TSHZ1, TSHZ2, TSLIG3A, TSPAN18, TSPAN2, TSPAN5, TSPOAP1, TTBK2, TTN, TTYH1, TUBA1A, TUBB2B, TUBB4A, TUBB6, TUT4, TWIST1, TXNDC16, UACA, UBA7, UBE2M, UBE2QL1, UBE3D, UBTF, UGDH, UNC13A, UNC5C, UNC5CL, UNC5D, UNC79, UROD, USH1C, USP9Y, UTY, VANGL2, VAT1L, VAV2, VAV3, VCAN, VCL, VCP, VGLL3, VIM, VIP, VKORC1, VPS13C, WASF1, WASF2, WDFY3, WDR1, WDR17, WDR47, WDR86, WFIKKN1, WIF1, WNK2, WNT3, WNT3A, WNT4, WSB1, WSCD1, WSCD2, WWC1, WWTR1, XKR4, XKR6, XKR7, XPR1, YARS1, YBX3, ZBTB16, ZBTB18, ZBTB20, ZBTB7C, ZC2HC1A, ZC3H12C, ZC3HAV1, ZC4H2, ZCCHC24, ZDHHC21, ZEB1, ZFHX2, ZFHX4, ZFP36L1, ZFP36L2, ZFPM2, ZIC1, ZIC4, ZMAT4, ZNF124, ZNF195, ZNF235, ZNF248, ZNF254, ZNF385B, ZNF418, ZNF423, ZNF469, ZNF638, ZNF706, ZNF764, ZNF804B, ZNF843, ZNF891, ZNF91, ZNRF3, ZSWIM5, ZSWIM6, ZWINT, ZYX
Column: mmc3.xlsx-Table_S2_BEAM_clusters-gene_short_name

Genes (82): ACTB, AFF2, AFF3, ANGPT1, ARHGAP28, ARHGAP42, ARL4C, AUTS2, BMP5, CACNA1C, CDH11, CDON, CLTC, COL12A1, COL1A2, COL25A1, COL3A1, COL4A1, COL4A2, COL5A2, COL6A3, COL8A1, CRABP2, CTNNA2, DACH1, DACT1, EBF2, EPHA3, EPS8, FAT4, FN1, GPC6, GREB1L, HFM1, HMGA1, HTRA1, IGDCC3, ITGA1, ITGA4, ITGAV, ITGB1, LAMC1, LRIG3, LRP1B, MBNL1, MDK, MOXD1, MYH9, NCKAP5, NEFL, NEFM, NKAIN3, NRIP1, NRP1, PAG1, PALLD, PCDH11X, PCDH9, PEG10, PKIB, PRKG1, PRTG, RPL23, SAMD5, SEMA3A, SEPTIN11, SESN3, SH3BGRL3, SLIT3, SOX5, SPTBN1, SYPL1, TANC1, TFPI, THSD7A, TNC, TNIK, TUBA1B, UNC5C, VCAN, ZBTB1, ZFPM2
Column: mmc4.xlsx-Feuil1-ensembl_ID

Genes (85): ACTB, AFF2, AFF3, ANGPT1, ARHGAP28, ARHGAP42, ARL4C, AUTS2, BMP5, CACNA1C, CDH11, CDON, CLTC, COL12A1, COL1A2, COL25A1, COL3A1, COL4A1, COL4A2, COL5A2, COL6A3, COL8A1, CRABP2, CTNNA2, DACH1, DACT1, EBF2, EPHA3, EPS8, FAT4, FN1, GPC6, GREB1L, HFM1, HMGA1, HTRA1, IGDCC3, ITGA1, ITGA4, ITGAV, ITGB1, LAMC1, LRIG3, LRP1B, MBNL1, MDK, MOXD1, MT-CO3, MT-CYB, MT-ND4, MYH9, NCKAP5, NEFL, NEFM, NKAIN3, NRIP1, NRP1, PAG1, PALLD, PCDH11X, PCDH9, PEG10, PKIB, PRKG1, PRTG, RPL23, SAMD5, SEMA3A, SEPTIN11, SESN3, SH3BGRL3, SLIT3, SOX5, SPTBN1, SYPL1, TANC1, TFPI, THSD7A, TNC, TNIK, TUBA1B, UNC5C, VCAN, ZBTB1, ZFPM2
Column: mmc4.xlsx-Feuil1-gene_short_name

Paper: PMC11261405 (part 1 of 2)
